Source: Rummagene, which extracts columns of genes from supplementary tables. Genes are given as human symbols even where the study used another organism, and not in the table's order.

Genes (10): PALB2, RAD51D, CHEK2, BRIP1, BRCA2, BRCA1, BARD1, NBN, ATM, RAD51C
Column: 13053_2019_119_MOESM6_ESM.docx-0-Cases; 13053_2019_119_MOESM3_ESM.docx-0-Gene; 13053_2019_119_MOESM5_ESM.docx-0-Gene
Caption: in cases and controls was compared to those previously reported by Lilyquist et al. [2**6**]  Comparison of pathogenic variant prevalence with Lilyquist et al. Results from Fisher’s Exact Test comparing prevalence of pathogenic variants in homologous recombination genes to Lilyquist et al. (DOCX 14 kb)

Genes (63): RB1, TP53, MET, TMEM127, RAD51C, RECQL, NTHL1, ALK, SMARCA4, STK11, MAX, CDK4, PMS2, PALB2, SDHD, RET, FANCC, SDHC, SMARCB1, PTCH1, BARD1, SDHAF2, SDHB, NBN, POT1, EPCAM, MEN1, CDC73, WT1, BRCA1, CDKN2A, NF2, CDH1, APC, BAP1, MUTYH, MLH1, SUFU, AXIN2, MSH6, HOXB13, POLE, FLCN, BMPR1A, DICER1, ATM, PRKAR1A, CHEK2, MITF, PHOX2B, NF1, SMAD4, VHL, MSH2, BRIP1, TSC1, SDHA, FH, RAD51D, BRCA2, TSC2, POLD1, PTEN
Column: 13053_2019_119_MOESM1_ESM.docx-0-Gene
Caption: were collected from women who underwent germline genetic testing at GeneDx (Gaithersburg, MD) between 20**1**  Genes on GeneDx inherited cancer panels. (DOCX 13 kb)

Genes (9): BRCA2, PALB2, BRCA1, BRIP1, RAD51C, NBN, BARD1, RAD51D, ATM
Column: 13053_2019_119_MOESM2_ESM.docx-0-Kit
Caption: variants. Sequencing methods for cases and controls were evaluated for potential bias (Additional file **2**)  Additional sequencing methods and statistics. Details of GeneDx sequencing QC for comparison between cases and controls. (DOCX 13 kb)

Paper: PMC6631909
